Paper: PMC8692581
Source: Rummagene, which extracts columns of genes from supplementary tables. Genes are given as human symbols even where the study used another organism, and not in the table's order.

Column: 42003_2021_2949_MOESM3_ESM.xlsx-Fig_1-Figure_1; 42003_2021_2949_MOESM3_ESM.xlsx-Fig_1-Unnamed_6
Caption: Supplementary Data 1
Genes (19): ALDH3B2, ALDH3B1, ALDH1A1, ALDH5A1, ALDH1L2, ALDH3A2, ALDH9A1, ALDH1L1, ALDH18A1, ALDH2, ALDH7A1, ALDH1A3, ALDH6A1, ALDH3A1, ALDH8A1, ALDH4A1, ALDH1B1, ALDH16A1, ALDH1A2
